Paper: PMC6156716
Source: Rummagene, which extracts columns of genes from supplementary tables. Genes are given as human symbols even where the study used another organism, and not in the table's order.

Column: mmc2.docx-2-Table_S3_Genomic_aberrations_with_different_frequency_between_cases_with_lower_and_higher_CMTM6_expression
Caption: Supplementary tablesTable S1 Clinical and molecular characteristics of patients included in this study.Table S2 The information of the location in IVY GBM dataset.Table S3 Genomic aberrations with different frequency between cases with lower and higher CMTM6 expression
Genes (19): PIK3CA, IDH1, RYR2, PCLO, ATRX, PIK3R1, PTEN, NOTCH1, EGFR, TP53, HMCN1, SPTA1, FLG, LRP2, FUBP1, CIC, MUC16, NF1, TTN
